Paper: PMC7596884
Gene lists read by software from the paper's tables and supplementary files (Rummagene). Names were converted to human gene symbols, whatever the organism studied; row order is not kept.

Column: JEM_20201137_TableS3.xlsx-Sheet1-Unnamed_1
Caption: indicated. The list of 155 genes associated with AR-silencing gene signature is provided in **Table S3**  lists 155 genes up- or down-modulated by AR silencing in three melanoma cell lines (WM1366, SKMEL28, and WM115) from transcriptomic profiling (related to Fig. 3)  Click here for additional data file
Genes (135): ACP5 ADAM15 ADGRA3 ANXA5 APOL2 ARL6IP6 BCL2L12 BDH1 BIRC2 CAB39L CAPNS1 CCDC28A CDC16 CDC42BPB CDCA7L CEMIP2 CENPA CENPM CHCHD10 CIB2 CIRBP COMMD4 COP1 CPA4 CPEB4 CPM CRKL CSF1 CSTPP1 CXADR CYCS DCBLD1 DDX60L DEXI DNAJB4 DNAJB9 DRAM1 ECHDC1 EI24 ENTPD7 EPRS1 ERG28 EXTL3 FAM222B FBL FGD1 FGF2 FLOT1 FRS2 FST FZD6 GAMT GBP3 GLRX5 GPR137B GRIP1 GTF3C3 H2AC4 H2BC11 H4C3 HIPK3 HMGCR ICAM1 ID1 IFIH1 IFT172 IFT52 IPO5 IRF9 LAMB2 LIPH LPCAT1 LURAP1L LYRM7 METTL9 MFSD12 MICOS13 MRPL11 MRPS34 MTMR4 MYO1D MYO5B NDUFAF2 NFKB2 NFKBIA NOA1 NRAS NTAN1 NTN4 P3H1 PARP9 PFKP PLEKHA2 PLOD2 PLP2 PLPP1 PMP22 PODXL PPARGC1A PRRG4 PSRC1 PXK QDPR RALGDS RHOB RIGI SDC4 SEMA3A SENP3 SLC30A7 SLC35D4 SLC37A4 SLC41A2 SLC44A1 SLC75A1 SMYD2 SNCA SRI SRPX STAT3 STOML2 SUMO1 THAP4 TLR4 TLR6 TMCO4 TMEM115 TMEM87B TRAPPC2L TRIM38 TSC2 TTLL5 UQCC2 UXT ZFP36
